Paper: PMC13785580
Source: Rummagene, which extracts columns of genes from supplementary tables. Genes are given as human symbols even where the study used another organism, and not in the table's order.

Column: 41398_2026_4586_MOESM1_ESM.xlsx-Table_S1-Table_S1_1136_human_genes_encoding_mitochondrial_protein_identified_by_MitoCarta3_0
Genes (1133): AADAT, AARS2, AASS, ABAT, ABCA9, ABCB10, ABCB6, ABCB7, ABCB8, ABCD1, ABCD2, ABCD3, ABHD10, ABHD11, ACAA1, ACAA2, ACACA, ACACB, ACAD10, ACAD11, ACAD8, ACAD9, ACADL, ACADM, ACADS, ACADSB, ACADVL, ACAT1, ACCS, ACLY, ACO2, ACOD1, ACOT11, ACOT13, ACOT2, ACOT7, ACOT9, ACP6, ACSF2, ACSF3, ACSL1, ACSL6, ACSM1, ACSM2A, ACSM2B, ACSM3, ACSM4, ACSM5, ACSS1, ACSS3, ADCK1, ADCK2, ADCK5, ADCY10, ADHFE1, AFG1L, AFG3L2, AGK, AGMAT, AGPAT4, AGPAT5, AGXT, AGXT2, AHCYL1, AIFM1, AIFM2, AIFM3, AK2, AK3, AK4, AKAP1, AKAP10, AKR1B10, AKR7A2, ALAS1, ALAS2, ALDH18A1, ALDH1B1, ALDH1L1, ALDH1L2, ALDH2, ALDH3A2, ALDH4A1, ALDH5A1, ALDH6A1, ALDH7A1, ALDH9A1, ALKBH1, ALKBH7, AMACR, AMT, ANGEL2, ANTKMT, APEX1, APOO, APOOL, ARF5, ARG2, ARL2, ARMC10, ARMCX1, ARMCX2, ARMCX3, ARMCX6, ASPNAT, ATAD1, ATAD3A, ATAD3B, ATP23, ATP5F1A, ATP5F1B, ATP5F1C, ATP5F1D, ATP5F1E, ATP5IF1, ATP5MC1, ATP5MC2, ATP5MC3, ATP5ME, ATP5MF, ATP5MF-PTCD1, ATP5MG, ATP5MJ, ATP5MK, ATP5PB, ATP5PD, ATP5PF, ATP5PO, ATPAF1, ATPAF2, ATPSCKMT, AUH, AURKAIP1, BAD, BAK1, BAX, BBC3, BCAT2, BCKDHA, BCKDHB, BCKDK, BCL2, BCL2A1, BCL2L1, BCL2L10, BCL2L11, BCL2L13, BCL2L2, BCO2, BCS1L, BDH1, BID, BIK, BLOC1S1, BNIP3, BNIP3L, BOK, BOLA1, BOLA3, BPHL, C15orf61, C1QBP, C2orf69, C5orf63, C6orf136, C8orf82, CA5A, CA5B, CARS2, CASP3, CASP8, CASP9, CAT, CBR3, CBR4, CCDC127, CCDC51, CCDC90B, CDK5RAP1, CEP89, CHCHD1, CHCHD10, CHCHD2, CHCHD3, CHCHD4, CHCHD5, CHCHD6, CHCHD7, CHDH, CHPT1, CISD1, CISD3, CKMT1A, CKMT1B, CKMT2, CLPB, CLPP, CLPX, CLYBL, CMC1, CMC2, CMC4, CMPK2, COA1, COA3, COA4, COA5, COA6, COA7, COA8, COASY, COMT, COMTD1, COQ10A, COQ10B, COQ2, COQ3, COQ4, COQ5, COQ6, COQ7, COQ8A, COQ8B, COQ9, COX10, COX11, COX14, COX15, COX16, COX17, COX18, COX19, COX20, COX4I1, COX4I2, COX5A, COX5B, COX6A1, COX6A2, COX6B1, COX6B2, COX6C, COX7A1, COX7A2, COX7A2L, COX7B, COX7B2, COX7C, COX8A, COX8C, COXFA4, COXFA4L3, CPOX, CPS1, CPT1A, CPT1B, CPT1C, CPT2, CRAT, CRLS1, CROT, CRY1, CRYZ, CS, CSKMT, CYB5B, CYB5R3, CYC1, CYCS, CYP11A1, CYP11B1, CYP11B2, CYP24A1, CYP27A1, CYP27B1, D2HGDH, DAP3, DARS2, DBI, DBT, DCAKD, DCXR, DDX28, DECR1, DELE1, DGLUCY, DGUOK, DHODH, DHRS1, DHRS2, DHRS4, DHRS7B, DHTKD1, DHX30, DIABLO, DLAT, DLD, DLST, DMAC1, DMAC2, DMAC2L, DMGDH, DMPK, DNA2, DNAJA3, DNAJC11, DNAJC15, DNAJC19, DNAJC28, DNAJC30, DNAJC4, DNLZ, DNM1L, DTYMK, DUS2, DUT, EARS2, ECH1, ECHDC1, ECHDC2, ECHDC3, ECHS1, ECI1, ECI2, ECSIT, EFHD1, EHHADH, ELAC2, ENDOG, EPHX2, ERAL1, ETFA, ETFB, ETFBKMT, ETFDH, ETFRF1, ETHE1, EXD2, EXOG, FABP1, FAHD1, FAHD2A, FAM162A, FAM185A, FARS2, FASN, FASTK, FASTKD1, FASTKD2, FASTKD3, FASTKD4, FASTKD5, FBXL4, FDPS, FDX1, FDX2, FDXR, FECH, FH, FHIT, FIS1, FKBP10, FKBP8, FLAD1, FMC1, FOXRED1, FPGS, FTH1, FTMT, FUNDC1, FUNDC2, FXN, GADD45GIP1, GARS1, GATB, GATC, GATD3, GATM, GCAT, GCDH, GCSH, GDAP1, GFER, GFM1, GFM2, GHITM, GLDC, GLOD4, GLRX2, GLRX5, GLS, GLS2, GLUD1, GLUD2, GLYAT, GLYCTK, GOLPH3, GOT2, GPAM, GPAT2, GPD2, GPT2, GPX1, GPX4, GRHPR, GRPEL1, GRPEL2, GRSF1, GSR, GSTK1, GSTZ1, GTPBP10, GTPBP3, GTPBP6, GUF1, GUK1, HADH, HADHA, HADHB, HAGH, HAO2, HARS2, HCCS, HDHD3, HDHD5, HEBP1, HEMK1, HIBADH, HIBCH, HIGD1A, HIGD2A, HINT1, HINT2, HINT3, HMGCL, HMGCS2, HOGA1, HPDL, HSCB, HSD17B10, HSD17B4, HSD17B8, HSDL1, HSDL2, HSPA9, HSPD1, HSPE1, HTATIP2, HTD2, HTRA2, IARS2, IBA57, IDE, IDH2, IDH3A, IDH3B, IDH3G, IDI1, IFI27, IMMP1L, IMMP2L, IMMT, ISCA1, ISCA2, ISCU, ISOC2, IVD, KARS1, KGD4, KMO, KYAT3, L2HGDH, LACTB, LACTB2, LAP3, LARS2, LDHAL6B, LDHB, LDHD, LETM1, LETM2, LETMD1, LIAS, LIG3, LIPT1, LIPT2, LONP1, LRPPRC, LYPLA1, LYPLAL1, LYRM1, LYRM2, LYRM4, LYRM7, LYRM9, MACROD1, MAIP1, MALSU1, MAOA, MAOB, MARCHF5, MARS2, MAVS, MCAT, MCCC1, MCCC2, MCCD1, MCEE, MCL1, MCRIP2, MCU, MCUB, MCUR1, MDH2, ME2, ME3, MECR, METAP1D, METTL15, METTL17, METTL4, METTL5, METTL8, MFF, MFN1, MFN2, MGARP, MGME1, MGST1, MGST3, MICOS10, MICOS13, MICU1, MICU2, MICU3, MIEF1, MIEF2, MIGA1, MIGA2, MIMS1, MIMS2, MIPEP, MISO1, MIX23, MLYCD, MMAA, MMAB, MMADHC, MMUT, MOCS1, MPC1, MPC1L, MPC2, MPST, MPV17, MPV17L, MPV17L2, MRM1, MRM2, MRM3, MRPL1, MRPL10, MRPL11, MRPL12, MRPL13, MRPL14, MRPL15, MRPL16, MRPL17, MRPL18, MRPL19, MRPL2, MRPL20, MRPL21, MRPL22, MRPL23, MRPL24, MRPL27, MRPL28, MRPL3, MRPL30, MRPL32, MRPL33, MRPL34, MRPL35, MRPL36, MRPL37, MRPL38, MRPL39, MRPL4, MRPL40, MRPL41, MRPL42, MRPL43, MRPL44, MRPL45, MRPL46, MRPL47, MRPL48, MRPL49, MRPL50, MRPL51, MRPL52, MRPL53, MRPL54, MRPL55, MRPL57, MRPL58, MRPL9, MRPS10, MRPS11, MRPS12, MRPS14, MRPS15, MRPS16, MRPS17, MRPS18A, MRPS18B, MRPS18C, MRPS2, MRPS21, MRPS22, MRPS23, MRPS24, MRPS25, MRPS26, MRPS27, MRPS28, MRPS30, MRPS31, MRPS33, MRPS34, MRPS35, MRPS5, MRPS6, MRPS7, MRPS9, MRRF, MRS2, MSRA, MSRB2, MSRB3, MT-ATP6, MT-ATP8, MT-CO1, MT-CO2, MT-CO3, MT-CYB, MT-ND1, MT-ND2, MT-ND3, MT-ND4, MT-ND4L, MT-ND5, MT-ND6, MTARC1, MTARC2, MTCH1, MTCH2, MTERF1, MTERF2, MTERF3, MTERF4, MTFMT, MTFP1, MTFR1, MTFR1L, MTFR2, MTG1, MTG2, MTHFD1L, MTHFD2, MTHFD2L, MTHFS, MTIF2, MTIF3, MTO1, MTPAP, MTRES1, MTRF1, MTRF1L, MTRFR, MTX1, MTX2, MTX3, MUL1, MUTYH, MYG1, MYO19, NADK2, NAGS, NARS2, NAXD, NAXE, NBR1, NDUFA1, NDUFA10, NDUFA11, NDUFA12, NDUFA13, NDUFA2, NDUFA3, NDUFA5, NDUFA6, NDUFA7, NDUFA8, NDUFA9, NDUFAB1, NDUFAF1, NDUFAF2, NDUFAF3, NDUFAF4, NDUFAF5, NDUFAF6, NDUFAF7, NDUFAF8, NDUFB1, NDUFB10, NDUFB11, NDUFB2, NDUFB3, NDUFB4, NDUFB5, NDUFB6, NDUFB7, NDUFB8, NDUFB9, NDUFC1, NDUFC2, NDUFS1, NDUFS2, NDUFS3, NDUFS4, NDUFS5, NDUFS6, NDUFS7, NDUFS8, NDUFV1, NDUFV2, NDUFV3, NEU4, NFS1, NFU1, NGRN, NIF3L1, NIPSNAP1, NIPSNAP2, NIPSNAP3A, NIPSNAP3B, NIT1, NIT2, NLN, NLRX1, NME3, NME4, NME6, NMNAT3, NNT, NOA1, NOCT, NRDC, NSUN2, NSUN3, NSUN4, NT5DC2, NT5DC3, NT5M, NTHL1, NUBPL, NUDT13, NUDT19, NUDT2, NUDT5, NUDT6, NUDT8, NUDT9, OAT, OCIAD1, OCIAD2, OGDH, OGDHL, OGG1, OMA1, OPA1, OPA3, OSBPL1A, OSGEPL1, OTC, OXA1L, OXCT1, OXCT2, OXLD1, OXNAD1, OXR1, OXSM, PABPC5, PAICS, PAM16, PANK2, PARK7, PARL, PARS2, PC, PCBD2, PCCA, PCCB, PCK2, PDE12, PDE2A, PDF, PDHA1, PDHA2, PDHB, PDHX, PDK1, PDK2, PDK3, PDK4, PDP1, PDP2, PDPR, PDSS1, PDSS2, PET100, PET117, PEX11B, PGAM5, PGS1, PHB1, PHB2, PHYH, PICK1, PIF1, PIGBOS1, PINK1, PISD, PITRM1, PLD6, PLGRKT, PLPBP, PLSCR3, PMAIP1, PMPCA, PMPCB, PNKD, PNPLA8, PNPO, PNPT1, POLB, POLDIP2, POLG, POLG2, POLQ, POLRMT, PPA2, PPIF, PPM1K, PPOX, PPTC7, PRDX2, PRDX3, PRDX4, PRDX5, PRDX6, PRELID1, PRELID2, PRELID3A, PRELID3B, PREPL, PRIMPOL, PRKACA, PRKN, PRODH, PRODH2, PRORP, PRSS35, PRXL2A, PTCD1, PTCD2, PTCD3, PTGES2, PTGR3, PTPMT1, PTRH1, PTRH2, PUS1, PUSL1, PXMP2, PXMP4, PYCR1, PYCR2, PYURF, QDPR, QRSL1, QTRT1, RAB24, RAB5IF, RARS2, RBFA, RCC1L, RDH13, RDH14, RECQL4, REXO2, RFK, RHOT1, RHOT2, RIDA, RMDN1, RMDN3, RMND1, RNASEH1, ROMO1, RPIA, RPUSD3, RPUSD4, RSAD1, RTL10, RTN4IP1, SAMM50, SARDH, SARS2, SCO1, SCO2, SCP2, SDHA, SDHAF1, SDHAF2, SDHAF3, SDHAF4, SDHB, SDHC, SDHD, SDR39U1, SDSL, SELENOO, SEPTIN4, SERAC1, SERHL2, SETD9, SFXN1, SFXN2, SFXN3, SFXN4, SFXN5, SHMT2, SIRT3, SIRT4, SIRT5, SLC25A1, SLC25A10, SLC25A11, SLC25A12, SLC25A13, SLC25A14, SLC25A15, SLC25A16, SLC25A18, SLC25A19, SLC25A20, SLC25A21, SLC25A22, SLC25A23, SLC25A24, SLC25A25, SLC25A26, SLC25A27, SLC25A28, SLC25A29, SLC25A3, SLC25A30, SLC25A31, SLC25A32, SLC25A33, SLC25A34, SLC25A35, SLC25A36, SLC25A37, SLC25A38, SLC25A39, SLC25A4, SLC25A40, SLC25A41, SLC25A42, SLC25A43, SLC25A44, SLC25A45, SLC25A46, SLC25A47, SLC25A48, SLC25A5, SLC25A51, SLC25A52, SLC25A53, SLC25A6, SLC30A9, SLC8B1, SLIRP, SMDT1, SMIM20, SMIM8, SNAP29, SND1, SOD1, SOD2, SPATA19, SPATA20, SPG7, SPHK2, SPHKAP, SPIRE1, SPR, SPRYD4, SPTLC2, SQOR, SSBP1, STAR, STARD7, STOM, STOML2, STX17, STYXL1, SUCLA2, SUCLG1, SUCLG2, SUGCT, SUOX, SUPV3L1, SURF1, SYNJ2BP, TACO1, TAMM41, TARS2, TCAIM, TDRKH, TEFM, TFAM, TFB1M, TFB2M, THEM4, THEM5, THG1L, THNSL1, TIMCC, TIMM10, TIMM10B, TIMM13, TIMM17A, TIMM17B, TIMM21, TIMM22, TIMM23, TIMM29, TIMM44, TIMM50, TIMM8A, TIMM8B, TIMM9, TIMMDC1, TK2, TMEM11, TMEM126A, TMEM126B, TMEM143, TMEM14C, TMEM177, TMEM186, TMEM205, TMEM65, TMEM70, TMLHE, TOMM20, TOMM20L, TOMM22, TOMM34, TOMM40, TOMM40L, TOMM5, TOMM6, TOMM7, TOMM70, TOP1MT, TOP3A, TRAP1, TRIAP1, TRIT1, TRMT1, TRMT10C, TRMT2B, TRMT5, TRMT61B, TRMU, TRNT1, TRUB2, TSFM, TSPO, TST, TSTD1, TTC19, TUFM, TWNK, TXN2, TXNRD1, TXNRD2, UCP1, UCP2, UCP3, UNG, UQCC1, UQCC2, UQCC3, UQCC4, UQCR10, UQCR11, UQCRB, UQCRC1, UQCRC2, UQCRFS1, UQCRH, UQCRQ, USP30, VARS2, VDAC1, VDAC2, VDAC3, VPS13D, VWA8, WARS2, XPNPEP3, YARS2, YBEY, YME1L1, YRDC

Column: 41398_2026_4586_MOESM1_ESM.xlsx-Table_S3_m-Unnamed_2
Genes (68): ACADS, ACOT13, AKAP10, ALDH1L1, AMT, BAK1, BCL2, CBR3, CLYBL, COMTD1, COQ3, COX10, COX19, COX8A, CPS1, DCAKD, DLST, DNAJC11, ELAC2, ENDOG, EXOG, FHIT, FPGS, GPX1, GRPEL1, HIBADH, HSD17B4, HSD17B8, IMMP2L, LRPPRC, MACROD1, MCL1, MDH2, MGST3, MMAB, MRPL14, MRPL48, MRPS33, MSRA, MTRFR, NBR1, NDUFS2, NDUFS7, NSUN2, NT5DC2, NT5DC3, OCIAD2, OGDH, OPA1, PC, PCCB, PGAM5, POLG, PPTC7, QTRT1, SDHAF1, SFXN5, SIRT5, SLC25A13, SLC25A24, SND1, SPATA20, SPG7, TDRKH, TIMM10, TOMM40L, TRMT61B, VPS13D

Column: 41398_2026_4586_MOESM1_ESM.xlsx-Table_S4_e-Unnamed_2
Genes (92): ACADVL, ACLY, ACOT7, ARMC10, ATP23, ATP5MC1, ATP5MC2, ATP5MC3, ATP5MK, C15orf61, C5orf63, CBR3, COQ5, COQ8A, COX11, COX8A, CRAT, DARS2, DLST, DMGDH, DNAJA3, DNAJC11, ECI2, ELAC2, ENDOG, FMC1, FPGS, GLRX2, GLS, GLYCTK, GRPEL1, GSTK1, HIBADH, HOGA1, IDH3B, LETM2, LETMD1, LYRM2, LYRM9, MARCHF5, MCUB, METAP1D, METTL15, MRM1, MRM2, MRPL30, MRPL34, MRPL37, MRPS14, MRPS33, MRPS7, MTERF1, MTFP1, MTFR1, MTFR1L, MTRFR, MYO19, NBR1, NDUFA10, NDUFA2, NDUFAF7, NDUFC2, NIPSNAP1, NME6, NSUN2, OCIAD1, OPA1, PARL, PC, PCCB, PDF, PDP2, POLG, POLRMT, PRDX5, PRIMPOL, RBFA, SDHAF4, SLC25A12, SLC25A24, SLC25A27, SLC25A48, SLC30A9, STARD7, STYXL1, TDRKH, TIMM50, TRMT1, TRMT61B, UQCRC2, VARS2, XPNPEP3

Column: 41398_2026_4586_MOESM1_ESM.xlsx-Table_S5_p-Unnamed_2; 41398_2026_4586_MOESM1_ESM.xlsx-Table_S5_p-Unnamed_3
Genes (34): ACADS, ACADVL, ADHFE1, AK4, CBR3, CCDC90B, COX11, CRAT, DARS2, DLST, ECI2, ENDOG, FDPS, HARS2, IDH2, MGARP, MMAB, MRPL9, NDUFA6, PANK2, PC, PDF, PISD, PPA2, PPTC7, PRORP, RHOT2, SDHAF4, SEPTIN4, SLC25A12, SLC25A24, SLC25A27, TRMT61B, VARS2
